Paper: PMC5584153
Source: Rummagene, which extracts columns of genes from supplementary tables. Genes are given as human symbols even where the study used another organism, and not in the table's order.

Column: oncotarget-08-50476-s002.docx-0-Gene_symbol
Caption: expressed by ALDEFLUORhigh and ALDEFLUORlow cells at a significance level of p<0.001 (Figure 1A, **Supplemental Table 2**)
Genes (95): ACVR2B, AGPS, ALYREF, ANK1, ANKH, ARID5A, ATAD2, ATG10, ATR, BBS9, BCKDHA, BKGD, BLOC1S6, BMAL1, BUB1B, CALD1, CD5, CENPE, CENPK, CFAP68, CHAC2, CPM, CPNE2, CUL4A, CXCL2, CYB5A, DEFB123, DET1, DHCR7, DNAJB13, DNAJC24, DOCK10, DXO, DYM, FBXO4, FCAR, FOXP3, FRYL, GALK1, GINS1, HBB, HBE1, HDAC11, HDLBP, HFE, HMMR, INTS2, JADE3, KLK4, KRTAP4-7, LIN9, LRRC75B, MCMBP, METTL15, MRPS25, MTRF1L, MYO3A, NALF1, NECAB2, NEURL1B, NFIX, NT5C3B, PALMD, PELO, PHKA2, PIK3R2, PILRB, PLEKHA2, POT1, PPM1D, PPP3CA, PSIP1, RASSF1, RBM18, RBMS3, RC3H2, RCAN3, RCE1, RNASEH2A, RNF121, RNF157, RNF187, SRD5A1, SRXN1, THUMPD3, TP53I11, TRNT1, TUBB2B, USP3, USP45, UXS1, YES1, ZMYM4, ZNF189, ZNF343
